Paper: PMC10588060
Gene lists read by software from the paper's tables and supplementary files (Rummagene). Names were converted to human gene symbols, whatever the organism studied; row order is not kept.

Column: 12916_2023_3077_MOESM5_ESM.xlsx-Peak_genes-symbol
Caption: al. [11]. The ranked lists of 339 spatially upregulated genes were generated (Additional file **5**)  Additional file 5. The ranked lists of 339 spatially upregulated genes (Z score > 1 in ≥ 4 consecutive sections)
Genes (299): ACADVL, ACAP3, ACP5, ADA2, ADAMTS8, ADGRA3, ADM, ADORA3, ADRA2B, ADSS1, AHNAK2, AIF1, AK1, ANLN, ANPEP, APBB1IP, ARHGAP22, ARPP19, ARRB2, ASPHD1, ATAD3C, ATF5, ATL3, BCAM, BCL2A1, BCS1L, C1QA, C1QB, C1QC, C1orf162, C2, C3AR1, CALR, CARD16, CCL18, CCR1, CD14, CD180, CD33, CD3E, CD4, CD52, CD53, CD59, CD86, CENPF, CFI, CHI3L1, CHI3L2, CHIT1, CHRDL2, CLCA2, CLEC10A, CMTM3, CMTM4, CNPY3, COL3A1, COL5A1, COL5A2, COL6A3, COTL1, CPVL, CR1, CRABP2, CRLF1, CRLS1, CRNKL1, CRTAC1, CRYGN, CSF1R, CSF2RB, CSF3R, CSTB, CTHRC1, CTSA, CTSB, CTSD, CTSL, CTSW, CYP4F3, CYTL1, DCN, DDIT4, DDOST, DEPP1, DMKN, DNASE2B, DSC2, DVL2, EBPL, ECRG4, EEF1A2, EFHD2, EFNA5, EIF2S3, ENOX1, EPB41L3, EVI2B, FAM86B2, FAP, FBN1, FBP1, FBXL22, FBXO17, FCGR1A, FCGR2B, FCGR2C, FCGR3A, FERMT3, FGF7, FNDC1, FOS, FOSB, GAPDH, GGH, GIMAP2, GIMAP4, GIMAP5, GIMAP6, GLB1, GM2A, GMFG, GPNMB, GPR34, GPSM3, GPX8, GYG1, H2AC6, HADH, HAVCR2, HCK, HERC6, HGF, HLA-DRA, HMOX1, HSP90B1, HTRA4, IER5, IGFBP6, IGLON5, IKBIP, IL13RA2, IL2RG, ISYNA1, ITGA5, JUN, JUNB, KCNE3, KCNQ1, KCP, KDELR3, KIAA1143, KLHL29, KPNA4, LAPTM5, LCP2, LGALS3, LGALS9, LGMN, LIME1, LIPA, LOXL2, LRRC17, LRRC25, LUM, LY86, LYPD6, LYZ, MAFB, MARCKS, MBD1, MCOLN1, MGAT4B, MLLT6, MMP7, MMP9, MOXD1, MPEG1, MRPS35, MS4A6A, MT-CO2, MT-CO3, MT-ND1, MT-ND2, MT-ND3, MT-ND6, MT1F, MT1G, MT1M, MT2A, MTHFD2, MUC3A, MYO7A, MYOZ2, NAMPT, NCF4, NET1, NEU3, NFAM1, NINJ1, NLRC4, NMUR1, NPL, NUAK2, NUCB2, NUTM2E, P3H1, P4HA1, PBX2, PCYT1B, PDCD1, PDE6A, PDIA6, PDLIM3, PHF1, PLAT, PLCXD3, PLEK, PLIN2, PLN, PLTP, POSTN, POU3F3, PPIB, PRDX4, PRSS23, PTMA, R3HDM4, RASGRP4, RASL12, RASSF3, RGS1, RHOB, RNASE1, RNASE2, RPS18, S100A10, SAA1, SAMD1, SAXO2, SCARB1, SDS, SEC13, SELENOK, SELENOP, SERPINA1, SERPINF1, SFRP4, SGK1, SH3BGRL3, SIGLEC1, SIGLEC7, SIM2, SLMAP, SNRPA, SPATA2L, SPI1, SPOCK1, SPON1, SPSB1, SRGN, SSR2, STMN4, SULF1, SYNPO2, SYT7, TCEAL9, TET3, TGFBI, TIPE2, TLE1, TMEM138, TMEM204, TMIGD3, TMOD1, TMSB10, TNNT3, TNXB, TOMM20, TPPP3, TUBB3, TVP23A, TXNDC5, TXNIP, TYROBP, UAP1L1, UBE2R2, UPK3BL1, VAMP8, VAT1, VAX2, VIM, VMA12, VMO1, VSIG4, WAS, ZFP36, ZNF517, ZNF559
